Source: Rummagene, which extracts columns of genes from supplementary tables. Genes are given as human symbols even where the study used another organism, and not in the table's order.

Genes (250): ABCA7, ACTN1, ACVR2A, ADARB1, ADD3, AGER, AHNAK2, AIF1, ALDH3A2, AMPD3, ANKRD52, ANXA5, ANXA6, APBB1IP, APEX1, ARHGAP25, ARHGEF1, BIN1, BTN3A2, BTN3A3, CAMK4, CAPN2, CARNS1, CBX7, CCM2, CCR7, CD200R1, CD27, CD28, CD3D, CD3E, CD3G, CD4, CD5, CD6, CD7, CD8B, CDC25B, CDC42SE1, CHMP7, CLEC2D, CLIC1, CMTM7, CNN2, CNOT8, CNTRL, COPB2, CORO1A, COTL1, CRLF3, CTDSP1, CUTC, CYB561D1, DDOST, DECR1, DENND2D, DGKA, DGLUCY, DOP1B, DPH7, DYRK2, EDEM1, EEIG1, EFHC2, EIF2D, ENO2, EPHX2, ESYT1, EVL, FCER1G, FCGRT, FCMR, FDFT1, FYB1, GABPB2, GATA3, GATD1, GCFC2, GIMAP2, GIMAP4, GIMAP7, GLIPR2, GLRX, GMPR2, GRAMD4, GRAP2, GRK6, GRPEL2, GSTK1, GTF3A, HDDC2, HOPX, HPGD, HPGDS, HSH2D, IDH3B, IL16, IL17RA, IL21R, IL24, IMPDH2, IRF3, ISG20, ITGA6, ITGAX, ITGB1, ITK, JADE2, KCNA3, KLRB1, KRT1, LBH, LCK, LCLAT1, LDHB, LDLRAP1, LEF1, LGALS14, LINS1, LRRC8D, LTA4H, MAD1L1, MADD, MAF, MAL, MAP4K4, MCUB, METTL5, MFHAS1, MMS19, MSRB3, MYC, NAE1, NDUFS2, NKIRAS2, NOSIP, NUCB2, NVL, NXPE3, OGT, PAQR8, PIGC, PIK3IP1, PKIB, PLAAT4, PLCB2, PLD3, PLEKHG3, PLP2, PNN, POLH, POLR3C, PPM1M, PPOX, PPP1R18, PRAM1, PRKCB, PRR5L, PSMB5, PSMB8, PTGDR2, RAC2, RASGRP1, RASGRP2, RCAN3, RER1, RESF1, RGS10, RHOH, RIPOR2, RNF214, RPL11, RPL13A, RPL18, RPL19, RPL30, RPL31, RPL32, RPL5, RPN1, RPS13, RPS16, RPS18, RPS2, RPS3, RPS4Y1, RPS5, RPS6, RRBP1, RTKN2, S1PR1, S1PR4, SAMHD1, SELL, SELPLG, SERINC5, SFI1, SH2D1A, SH2D1B, SH3YL1, SIRAL2, SIRPG, SIT1, SKAP1, SLC39A10, SLC61A1, SMC4, SMIM7, SMYD3, SP1, SPECC1, SRPK2, STK38, STMN1, SUSD3, SYTL1, TACC3, TBC1D10C, TCF7, TCP11L2, THEMIS2, TLR1, TLR3, TMBIM1, TMC8, TMEM106C, TMEM123, TMEM204, TMEM273, TMEM42, TMEM60, TMSB10, TNFRSF4, TNFSF10, TNFSF8, TRABD2A, TRAF3IP3, TRAT1, TRDMT1, TSLIG1, TSPAN18, TULP4, TXNIP, UBASH3A, UBL7, USP3, VAMP1, ZBTB17, ZNF101, ZNF181
Column: 41422_2020_445_MOESM10_ESM.xlsx-SelectedTranscriptBlood_fc_0_5-Unnamed_0
Caption: Supplementary Data S1

Genes (322): A2M, ABCA7, ACP1, ACTN1, ACVR2A, ADARB1, ADD3, AGER, AHNAK, AIF1, ALDH3A2, AMPD3, ANKRD52, ANXA2, ANXA5, ANXA6, APBB1IP, APEX1, APOBEC3G, ARHGAP15, ARHGAP25, ARHGEF1, ARK2C, ATP8B2, BIN1, BTN3A2, BTN3A3, C12orf75, C1GALT1, C1orf162, CALM2, CAMK4, CAPN2, CARD19, CARNS1, CBX7, CCM2, CCR2, CCR7, CD200R1, CD226, CD27, CD28, CD300A, CD3D, CD3E, CD3G, CD4, CD40LG, CD48, CD5, CD6, CD7, CD8B, CDC25B, CDC42SE1, CDKN2D, CHMP7, CLEC2D, CLIC1, CMTM7, CNN2, CNOT8, CNTRL, COPB2, CORO1A, COTL1, CRBN, CRIP2, CRLF3, CTDSP1, CTSW, CUTC, CYB561D1, DECR1, DENND2D, DGKA, DGLUCY, DOP1B, DPH7, DYRK2, EDEM1, EEIG1, EFHC2, EIF2D, EMP3, ENO2, EPHA4, EPHX2, ESYT1, EVL, FCER1G, FCGRT, FCMR, FCRL3, FDFT1, FYB1, GABPB2, GALT, GATA3, GATD1, GCFC2, GIMAP2, GIMAP4, GIMAP6, GIMAP7, GLIPR2, GLRX, GMPR2, GRAMD4, GRAP2, GRK6, GRPEL2, GSTK1, GTF3A, HDDC2, HOPX, HPGD, HPGDS, HSH2D, IDH3B, IFITM1, IFITM2, IFITM3, IL10RA, IL16, IL17RA, IL21R, IL24, IL2RA, IL32, IMPDH2, INPP4B, IRF3, ISG20, ITGA6, ITGAM, ITGAX, ITGB1, ITK, JADE2, KCNA3, KLRB1, KLRG1, KRT1, LBH, LCK, LCLAT1, LDHB, LDLRAP1, LEF1, LGALS1, LINS1, LPAR6, LRRC8D, LTA4H, LTBP4, MAD1L1, MADD, MAF, MAL, MAP4K4, MAPK13, MCRS1, MCUB, METTL23, METTL3, METTL5, MFHAS1, MMS19, MSRB3, MT-ND5, MYC, MYO1F, NAALADL1, NAE1, NCR3, NDUFS2, NHERF1, NHSL2, NIBAN1, NKIRAS2, NOSIP, NSMCE4A, NT5C, NUCB2, NVL, NXPE3, OGT, P2RY8, PAQR8, PCED1B, PDCD4, PIGC, PIH1D1, PIK3IP1, PKIB, PLAAT4, PLCB2, PLD3, PLEKHG3, PLP2, PNN, POLH, POLR3C, PPM1M, PPOX, PPP1R18, PRAM1, PRKCB, PRR5L, PSMB5, PSMB8, PSMC5, PTGDR2, PTGER2, RAC2, RASGRP1, RASGRP2, RASSF1, RCAN3, RER1, RESF1, RGS10, RHOH, RIPOR2, RNF214, RPL11, RPL13A, RPL18, RPL19, RPL30, RPL31, RPL32, RPL5, RPLP0, RPN1, RPS13, RPS16, RPS18, RPS2, RPS3, RPS4Y1, RPS5, RPS6, RRBP1, RTKN2, S100A10, S100A4, S100A6, S1PR1, S1PR4, SAMHD1, SELL, SELPLG, SERINC5, SFI1, SH2D1A, SH2D1B, SH3BP2, SH3YL1, SIGIRR, SIRAL2, SIRPG, SIT1, SKAP1, SLC39A10, SLC61A1, SMC4, SMDT1, SMIM7, SMYD3, SP1, SPECC1, SRPK2, STK38, STMN1, SUSD3, SYTL1, TACC3, TBC1D10C, TCF7, TCP11L2, TESPA1, TEX264, THEMIS2, TIMP1, TLR1, TMBIM1, TMC8, TMEM106C, TMEM123, TMEM204, TMEM273, TMEM42, TMEM60, TMSB10, TNFAIP8, TNFRSF4, TNFSF10, TNFSF8, TRABD, TRABD2A, TRAF3IP3, TRAT1, TRDMT1, TRIM21, TSLIG1, TSNAX, TSPAN18, TSPAN32, TULP4, TXNIP, UBASH3A, UBL7, USP3, VAMP1, VIRMA, ZBTB17, ZNF101, ZNF181, ZNF397
Column: 41422_2020_445_MOESM10_ESM.xlsx-SelectedTranscriptBlood_fc_0_5-gene; 41422_2020_445_MOESM10_ESM.xlsx-Intra_tissue_BLOOD-Transcripts
Caption: Supplementary Data S1

Genes (385): ABRACL, ACTB, ADAM19, ADTRP, AEBP2, AHR, AIMP1, ALOX5AP, ANAPC11, ANAPC16, ANXA1, APRT, ARHGDIA, ARID5A, ARL16, ARL4A, ARL6IP5, ARSA, ATP5F1E, ATP5IF1, ATP5MC1, ATP5MC2, ATP5ME, ATP5MF, ATP5MG, ATP5MJ, ATP5MK, ATP5PF, ATP6V1G1, B2M, BEX5, BST2, BUD23, C19orf53, C1orf162, CAPG, CARD16, CCDC167, CCDC174, CCL20, CCL5, CCR2, CCR7, CD2, CD200R1, CD27, CD28, CD300LF, CD3D, CD3E, CD3G, CD4, CD40LG, CD5, CD52, CD6, CD69, CD74, CD82, CDC42SE2, CFL1, CH25H, CHCHD5, CIB1, CLEC2D, CLPP, CLSTN3, CNN2, COMMD6, COPE, COPS9, CORO1A, COTL1, COX17, COX5B, COX6B1, COX6C, COX7A2, COX7B, COX7C, COX8A, CPNE8, CSGALNACT1, CTSA, CTSB, CTSD, CTSW, CXCR3, CXXC5, DAD1, DDIT4, DENND2D, DGKA, DNPH1, DPM3, DRAP1, DUSP1, ECH1, EGR1, EIF5A, ELAPOR1, ELOB, EMP3, EPS8L2, ERLEC1, FAU, FCER1G, FCGRT, FCMR, FCRL3, FERMT3, FKBP2, FOS, FTH1, FTL, FXYD5, FXYD7, FYB1, GAP43, GATA3, GIMAP4, GIMAP7, GLRX, GMFG, GPR171, GPR183, GSTK1, GZMM, H1-3, H3-3B, H4C3, HCLS1, HCST, HMGN3, HNRNPH1, HNRNPL, HPGD, HPGDS, IER2, IFITM1, IFITM2, IFITM3, IL10RA, IL16, IL17RB, IL18BP, IL2, IL23R, IL32, IL33R, IL4I1, ITGAE, ITK, ITM2A, JAML, JUNB, JUND, KLF6, KLRB1, KLRC1, KLRG1, KRT1, KRT81, KRT86, LAMTOR1, LAMTOR4, LAPTM5, LAT2, LBH, LCK, LDHB, LGALS1, LIMD2, LIMS1, LPAR6, LSM7, LSP1, LST1, LTA, LTB, LTC4S, LY6E, LYAR, MAF, MAL, MAP4K1, MCUB, METTL26, MFNG, MICOS13, MITD1, MRPL37, MRPL51, MRPS14, MSL3, MSRB3, MT-ATP8, MT-CO2, MT-ND3, MUS81, MX1, MYDGF, MYL12A, NAA38, NCR2, NDUFA1, NDUFA12, NDUFA2, NDUFA3, NDUFB1, NDUFB2, NDUFB6, NDUFB7, NDUFC1, NDUFS5, NDUFS6, NDUFS8, NEDD8, NELL2, NOP10, NOSIP, NPC2, NSMCE1, OCIAD2, OST4, OSTC, OTUD5, PBXIP1, PDCD4, PDLIM2, PFDN5, PFKP, PFN1, PIK3IP1, PIM2, PIN1, PKIB, PLEKHB1, PLEKHF1, POLR2E, POLR2F, POLR2L, PPIE, PPP1CA, PPP1R15A, PPP3CA, PRDX5, PSMB10, PSMB6, PSMB9, PSMC2, PTGER2, PTPRC, PYM1, R3HCC1, RAC2, RGS1, RGS10, RHOC, RHOH, RLIG1, RNF167, RNF181, ROMO1, RPL23, RPL27, RPL27A, RPL30, RPL31, RPL32, RPL34, RPL35, RPL35A, RPL36, RPL36AL, RPL37, RPL37A, RPL38, RPL39, RPL41, RPLP1, RPLP2, RPS12, RPS13, RPS14, RPS15, RPS16, RPS18, RPS19, RPS20, RPS21, RPS25, RPS27, RPS27L, RPS29, RPS3, RPS8, S100A11, S100A4, S100A6, S1PR1, SAMSN1, SASH3, SEC11C, SEC61B, SEC61G, SEC62, SELENOM, SELENOW, SELL, SERINC5, SESN1, SET, SF3B6, SFXN1, SH2D1B, SH3BGRL3, SHISA5, SIGLEC7, SIRPG, SIT1, SLAMF1, SLIRP, SNRPB2, SNRPD2, SNX10, SPINK2, SPINT2, STARD3NL, STING1, STK17B, SUB1, SUSD3, TBC1D10C, TBCB, TC2N, TESPA1, TEX264, TMEM107, TMEM258, TMEM273, TMEM60, TMIGD2, TMSB10, TMSB4X, TNFAIP8, TNFRSF18, TNFRSF4, TNFSF10, TNFSF13B, TNFSF8, TOB1, TOMM7, TPRKB, TRA2A, TRADD, TRAM1, TRAPPC1, TRAPPC6A, TRAT1, TRMT112, TSC22D3, TSLIG1, TSTD1, TTC1, TUBA4A, TXN, TXNIP, TYROBP, UBA52, UBASH3A, UBL5, UPF3B, UQCR10, UQCR11, UQCRQ, USE1, USP20, VAMP5, VPS35L, VWA5A, WDR46, YIF1A, ZFP36L1, ZFP36L2
Column: 41422_2020_445_MOESM10_ESM.xlsx-SelectedTranscriptTonsil_fc_0_5-gene; 41422_2020_445_MOESM10_ESM.xlsx-Intra_tissue_TONSIL-Transcript
Caption: Supplementary Data S1

Genes (268): A2M, ABHD17B, ADARB1, ADGRE5, AHNAK, AHSA1, AKAP13, AKAP8, ALAS1, ALG5, ALOX5AP, ANKRD28, ANKRD37, ANXA1, ANXA2, AP2A2, AREG, ARID5A, ARRDC2, ATF4, BAG3, BATF, BCL2L11, BIRC3, BLMH, BTG1, BTG2, BTG3, C1orf162, CAMK4, CAPN2, CCL20, CCNH, CCNL1, CCR7, CD3D, CD3E, CD3G, CD4, CD5, CD53, CD55, CD83, CDK16, CDKN1A, CFAP36, CHST11, CKS2, CLK1, CMTM7, CREM, CRYBG1, CSF1, CSNK1D, CSRNP1, CXCL2, CXCR4, CXCR6, CYTIP, DCTN6, DDIT4, DEDD2, DENND4A, DGKH, DNAJA1, DNAJB1, DNAJB4, DOCK5, DPP4, DSE, DUSP2, DUSP5, EBP, EGR2, EIF1, EIF5, ELL2, ENO2, EPAS1, ERN1, EZR, FAM107B, FAM177A1, FAM53C, FAS, FKBP5, FOSL2, FOXN2, FTH1, GADD45B, GATA3, GLA, GLUL, GNA15, GNL3, GPR171, HIVEP1, HLA-DRA, HLA-DRB1, HMGB2, HPGD, HPGDS, HSP90AA1, HSP90AB1, HSPA1A, HSPA1B, HSPA6, HSPA8, HSPD1, HSPE1, HSPH1, ICAM1, ID2, IDH3B, IFRD1, IKZF1, IL10RA, IL13, IL17RB, IL18RAP, IL2, IL2RA, IL32, IL33R, IL4R, INSIG1, INTS6, ITK, JUNB, KDM6B, KLF5, KLRB1, KLRG1, KRT1, LDAF1, LDHA, LDLRAD3, LGALS1, LGALS12, LGALS3, LIMK2, LMNA, LPAR2, LTBP4, MAF, MAFF, MAL, MEF2A, MEPCE, MFHAS1, MLLT10, MSRB3, MT2A, MXD1, MYC, NASP, NEU1, NFKB1, NFKB2, NFKBIA, NFKBID, NFKBIZ, NIBAN1, NR3C1, NR4A1, NT5DC2, NTRK1, OPTN, P2RY10, PABPC1, PARN, PARP8, PBX4, PDCD4, PDLIM5, PFKFB2, PHTF2, PIM2, PLA2G4A, PLIN2, PNMT, PNRC1, PPARG, PPP1R15A, PRDM1, PRKCE, PSEN1, PSTPIP1, PTGDR2, PTGER2, PTGS2, PTP4A1, PXYLP1, RASA2, RASD1, RASGEF1B, RBBP8, RESF1, RGCC, RGS1, RGS16, RGS2, RHBDD2, RHOH, RUNX2, S100A10, S100A6, SAMSN1, SAT1, SBDS, SCN1B, SDCBP, SEC14L1, SELENOK, SEMA4A, SERINC5, SERTAD1, SESN1, SFPQ, SIPA1L1, SLAMF1, SLC25A5, SLC2A3, SLC38A2, SMAD3, SMAP2, SMARCA2, SNX9, SOCS3, SP2, SQSTM1, SRGN, SRSF7, SYTL3, TAGLN2, TAMALIN, TBL1X, TENT5C, TESPA1, TGFB1, THBS1, TMEM116, TMEM273, TNF, TNFAIP3, TNFRSF18, TNFRSF9, TOB1, TRAT1, TRIM22, TSC22D3, TSPYL2, TUBA1A, TUBA1B, TUBA4A, TUBB2A, TUBB4B, TXNIP, TYMP, UGP2, VIM, XCL1, ZBTB16, ZC3H12A, ZC3HAV1, ZEB2, ZFAND2A, ZFP36L2
Column: 41422_2020_445_MOESM10_ESM.xlsx-SelectedTranscriptLung_fc_0_5-gene; 41422_2020_445_MOESM10_ESM.xlsx-Intra_tissue_LUNG-Transcript
Caption: Supplementary Data S1

Genes (324): ABHD15, ACTB, ADGRE5, ADGRG3, ADIPOR2, AFAP1L1, AHR, AKNA, ALDOC, ALOX5AP, ALPK1, AMPD2, AOAH, APMAP, APOBEC3G, AQP3, ARAP2, AREG, ARHGAP9, ARID3A, ARL4A, ATF3, ATG16L1, ATP1B3, ATP8B4, AUTS2, B3GNT7, BCL2A1, BHLHE40, BICDL1, BLVRA, BTG2, CA2, CALR, CASD1, CASP3, CAT, CCL3, CCL3L1, CCL4, CCL4L2, CCL5, CCND2, CD160, CD22, CD244, CD247, CD300A, CD38, CD63, CD83, CD96, CDKN1B, CEMIP2, CEP83, CLDND1, CLIC3, CNN2, COPG1, CORO1A, COTL1, CSF2, CST7, CTNNB1, CTSC, CTSH, CXCL2, CXCL8, CXCR4, CXCR6, DCAF11, DCK, DDX3Y, DHRS1, DHRS3, DKK3, DLL1, DNAJB4, DNAJB6, DOCK8, DUSP2, DUSP22, DUSP4, EEF2, EGR2, ELAPOR1, ELOVL5, ENPP1, EOLA1, EOMES, EPAS1, EPDR1, FAM177A1, FAM20B, FAM53C, FASLG, FCER1G, FCGR3A, FCRL6, FES, FGR, FHL3, FOS, FOSB, FOSL2, FOXN2, FYN, GABARAPL1, GALNT1, GCNT1, GDPD3, GGH, GLIPR2, GNG2, GNPTAB, GPR15, GPR18, GSN, GSTP1, GYG1, GZMA, GZMB, GZMH, GZMK, GZMM, HAVCR2, HBP1, HIF1AN, HIVEP1, HLA-DQA1, HOPX, HSD17B4, HSH2D, ICE1, ICOS, IFI44, IFNG, IGFBP4, IKZF3, IL12RB2, IL1R1, IL21R, IL23R, IL2RB, IL4I1, INPPL1, INSIG1, IPCEF1, IRF4, IRF8, ITCH, ITGA4, ITGAE, ITGB2, ITM2C, ITPR1, JAK1, JAML, KIR2DL4, KIT, KLF11, KLRC1, KLRC2, KLRD1, KLRF1, KRT86, LACC1, LAT2, LAYN, LCP1, LDB2, LDHA, LDLRAD4, LEKR1, LEPROTL1, LIF, LIMS1, LITAF, LNPEP, LPCAT1, LTA4H, LYST, MACF1, MAFF, MAN2A2, MAP3K8, MATK, MATN2, MCTP2, MED6, METRNL, MGAT5, MPRIP, MPZL3, MYADM, NCAM1, NCOA1, NCOA7, NCR1, NCR2, NEDD9, NFATC3, NFE2L2, NFKBIZ, NINJ1, NKG7, NR2C2, NR4A1, NR4A2, NR4A3, NUP98, OSTF1, OTULIN, PAM, PAPSS1, PARP8, PCDH9, PDCD4, PDE4B, PDE7A, PDLIM1, PDZD2, PDZK1, PFKFB3, PIK3CG, PIK3R1, PITPNC1, PJA2, PLAAT4, PLCB4, PLCG2, PLCL2, PLEK, PNP, PPFIBP1, PPP1R9A, PRF1, PRKCH, PRMT9, PRNP, PRPF4, PRR5, PSD4, PSTPIP1, PTGER4, PTGS2, PTPN22, PTPN4, PYHIN1, RABGGTA, RASSF5, RBPJ, RCAN1, RETREG1, RGS1, RNF139, RNF166, RNPEPL1, RORC, RUFY3, SAMD3, SFT2D2, SH2D1A, SH2D1B, SHISA5, SIRAL2, SKIL, SLA, SLA2, SLAMF7, SLC1A4, SLC25A28, SLC2A3, SLC35A5, SLC38A1, SLC39A10, SLC4A10, SLC6A6, SLC7A5, SLMAP, SPRY1, SPRY2, SRGAP2, STAT1, STAT4, STK17A, STOM, STRBP, SYTL3, TACC1, TAF15, TAGAP, TASL, TBC1D2B, TBC1D31, TENT5C, THBS1, TIGIT, TIPARP, TLR2, TMEM164, TMEM70, TMEM94, TNFAIP3, TNFSF11, TNFSF13B, TOGARAM2, TP53INP1, TPM4, TSC22D1, TXK, USP39, UTRN, VMP1, VWA5A, WIPF1, XCL1, XCL2, YPEL5, ZBTB1, ZEB2, ZFP36, ZNF224, ZNF331
Column: 41422_2020_445_MOESM10_ESM.xlsx-SelectedTranscriptColon_fc_0_5-gene; 41422_2020_445_MOESM10_ESM.xlsx-Intra_tissue_COLON-Transcripts
Caption: Supplementary Data S1

Genes (397): ABRACL, ACTB, ACTN1, ADARB1, ADD3, ADTRP, AGER, AHNAK, AIF1, AIMP1, AKAP8, ALG5, ANKRD37, ANXA1, ANXA2, APBB1IP, APEX1, APRT, ARHGAP25, ARHGDIA, ARHGEF1, ARID5A, ARSA, ATP5F1E, ATP5MC1, ATP5MC2, ATP5ME, ATP5MJ, ATP5MK, ATP6V1G1, BAG3, BATF, BIN1, BIRC3, BLMH, BTG1, BTG2, BTN3A2, BTN3A3, C1orf162, CAMK4, CAPN2, CBX7, CCL20, CCL5, CCM2, CCNL1, CCR7, CD2, CD27, CD28, CD3D, CD3E, CD3G, CD4, CD40LG, CD5, CD52, CD6, CD82, CD8B, CDC25B, CDC42SE1, CDC42SE2, CFL1, CH25H, CHMP7, CIB1, CKS2, CLEC2D, CLPP, CMTM7, CNN2, CNTRL, COMMD6, COPE, CORO1A, COTL1, COX6B1, COX6C, COX7A2, COX7C, CRLF3, CRYBG1, CTSB, CXCR3, CYB561D1, CYTIP, DEDD2, DENND2D, DGKA, DNAJA1, DNAJB1, DPH7, DUSP5, DYRK2, EBP, EDEM1, EEIG1, EIF2D, EMP3, ENO2, EPHX2, ESYT1, EVL, FAS, FAU, FCGRT, FCMR, FERMT3, FKBP5, FOXN2, FTH1, FYB1, GABPB2, GADD45B, GATD1, GCFC2, GIMAP2, GIMAP4, GIMAP7, GLA, GLRX, GMFG, GPR171, GPR183, GRAP2, GRK6, GSTK1, GTF3A, GZMM, HCLS1, HCST, HDDC2, HMGB2, HSP90AA1, HSP90AB1, HSPA1A, HSPA1B, HSPA8, HSPD1, HSPE1, HSPH1, IDH3B, IFITM1, IL16, IL17RA, IL18BP, IL21R, IL24, IL32, IMPDH2, INSIG1, IRF3, ISG20, ITGA6, ITK, ITM2A, JADE2, JUNB, KCNA3, LAPTM5, LBH, LCK, LCLAT1, LDAF1, LDHB, LDLRAP1, LEF1, LGALS1, LGALS3, LIMD2, LIMS1, LINS1, LMNA, LPAR2, LPAR6, LRRC8D, LSM7, LTBP4, LYAR, MAD1L1, MAL, MAP4K1, MAP4K4, MCUB, MEPCE, MFHAS1, MICOS13, MLLT10, MMS19, MSL3, MT-ATP8, MT-ND3, MT2A, MUS81, MX1, MYC, MYL12A, NAE1, NDUFA3, NDUFB1, NDUFS2, NDUFS5, NEU1, NIBAN1, NOSIP, NUCB2, NXPE3, OCIAD2, OGT, OPTN, OST4, PARN, PBX4, PBXIP1, PDLIM2, PFDN5, PFKP, PFN1, PIK3IP1, PLAAT4, PLCB2, PLEKHB1, PLIN2, PNN, POLH, POLR2L, PPM1M, PPP1R18, PRDM1, PRKCB, PRKCE, PSMB10, PSMB8, PSMB9, PSTPIP1, PTPRC, PYM1, RAC2, RASGRP1, RASGRP2, RCAN3, RESF1, RGCC, RGS10, RGS2, RHOH, RIPOR2, RLIG1, RNF167, ROMO1, RPL11, RPL13A, RPL18, RPL19, RPL23, RPL27, RPL27A, RPL30, RPL31, RPL32, RPL34, RPL35, RPL35A, RPL36, RPL37, RPL37A, RPL38, RPL39, RPL41, RPL5, RPLP1, RPLP2, RPS12, RPS13, RPS14, RPS15, RPS16, RPS18, RPS19, RPS2, RPS20, RPS21, RPS25, RPS27, RPS27L, RPS29, RPS3, RPS4Y1, RPS5, RPS6, RPS8, RTKN2, S100A10, S100A11, S100A4, S100A6, S1PR1, S1PR4, SAMHD1, SAMSN1, SASH3, SAT1, SBDS, SEC61G, SEC62, SELENOM, SELENOW, SELL, SELPLG, SEMA4A, SERINC5, SERTAD1, SF3B6, SFI1, SFXN1, SH2D1A, SH3BGRL3, SH3YL1, SHISA5, SIRAL2, SIRPG, SIT1, SKAP1, SLC25A5, SLC2A3, SLC38A2, SLIRP, SMC4, SNRPD2, SOCS3, SP2, SRPK2, SRSF7, STING1, STK38, STMN1, SUB1, SUSD3, TACC3, TBC1D10C, TC2N, TCF7, TCP11L2, TENT5C, TEX264, TGFB1, TLR1, TMC8, TMEM106C, TMEM116, TMEM204, TMEM258, TMEM42, TMSB10, TMSB4X, TNF, TNFSF8, TOB1, TOMM7, TPRKB, TRABD2A, TRADD, TRAF3IP3, TRAPPC6A, TRAT1, TRDMT1, TRIM22, TSLIG1, TSTD1, TUBA1A, TUBA1B, TUBA4A, TUBB2A, TUBB4B, TULP4, TXNIP, TYMP, UBA52, UBASH3A, UBL5, UPF3B, UQCR10, UQCR11, USP20, USP3, VAMP1, VAMP5, VPS35L, ZBTB17, ZC3H12A, ZC3HAV1, ZFAND2A, ZFP36L2, ZNF101, ZNF181
Column: 41422_2020_445_MOESM10_ESM.xlsx-Inter_tissue_ILC1-Transcripts
Caption: Supplementary Data S1

Genes (331): A2M, ABHD17B, ABRACL, ADAM19, AHNAK, AIMP1, AKAP13, ALAS1, ALOX5AP, AMPD3, ANAPC11, ANKRD28, ANKRD37, ANKRD52, ANXA1, ANXA2, ANXA5, ANXA6, AP2A2, ARL4A, ATP5MC1, ATP5ME, ATP5MJ, ATP5PF, ATP6V1G1, ATP8B2, B2M, BATF, BCL2L11, BIRC3, BTG3, BTN3A2, BTN3A3, BUD23, C1orf162, CAPN2, CARD16, CCDC167, CCR2, CD200R1, CD28, CD40LG, CD48, CD52, CD53, CD69, CDC25B, CDKN1A, CFAP36, CFL1, CHST11, CLK1, CNN2, COMMD6, COPE, COX5B, COX6B1, COX7A2, CRIP2, CRYBG1, CSF1, CSGALNACT1, CXCR4, CXCR6, DAD1, DCTN6, DDIT4, DECR1, DENND4A, DGKH, DGLUCY, DNAJA1, DNAJB1, DNPH1, DPM3, DPP4, DSE, DUSP1, EGR1, EIF5, EIF5A, ELOB, EMP3, ENO2, ERLEC1, ERN1, ESYT1, EZR, FAM107B, FAS, FCGRT, FCRL3, FDFT1, FKBP2, FKBP5, FOS, FTH1, FTL, FXYD7, GADD45B, GALT, GAP43, GATA3, GIMAP2, GIMAP4, GIMAP7, GLIPR2, GLRX, GLUL, GMFG, GMPR2, GPR183, GRPEL2, GSTK1, GTF3A, H1-3, H3-3B, HNRNPH1, HPGD, HPGDS, HSP90AA1, HSP90AB1, HSPA1A, HSPA1B, HSPA6, HSPA8, HSPD1, HSPH1, IER2, IFITM1, IFITM2, IFRD1, IKZF1, IL10RA, IL13, IL17RA, IL17RB, IL18RAP, IL2, IL2RA, IL32, IL33R, IL4R, INTS6, ITGB1, ITK, JUNB, JUND, KDM6B, KLF5, KLF6, KLRB1, KLRG1, KRT1, LDHA, LDHB, LGALS1, LGALS12, LIMD2, LIMK2, LMNA, LPAR6, LTBP4, LY6E, MAF, MAPK13, METTL26, METTL5, MFHAS1, MFNG, MICOS13, MITD1, MRPL37, MSRB3, MT-ATP8, MT-ND3, MT-ND5, MT2A, MYC, MYDGF, NCR3, NDUFA1, NDUFA3, NDUFB1, NDUFB6, NDUFB7, NDUFC1, NDUFS6, NEDD8, NEU1, NFKB2, NFKBIZ, NHSL2, NIBAN1, NOP10, NOSIP, NPC2, NR3C1, NSMCE4A, NT5DC2, NTRK1, OCIAD2, OST4, OSTC, P2RY10, P2RY8, PAQR8, PARP8, PBX4, PDCD4, PDLIM5, PFN1, PHTF2, PIGC, PIM2, PIN1, PKIB, PLA2G4A, PLAAT4, PLEKHG3, PLIN2, PLP2, PNMT, POLH, POLR2L, PPARG, PPOX, PPP1R15A, PRDM1, PRR5L, PSMB10, PSMB5, PSMB8, PSMC2, PTGDR2, PTGER2, PTGS2, PTP4A1, PXYLP1, RGCC, RGS1, RGS2, RHBDD2, RHOH, RIPOR2, RNF214, RPL13A, RPL31, RPL34, RPL35, RPL36, RPL36AL, RPL5, RPLP0, RPN1, RPS14, RPS15, RPS19, RPS21, RPS25, RPS29, S100A10, S100A11, S100A4, S100A6, S1PR1, SAMHD1, SAMSN1, SAT1, SDCBP, SEC11C, SEC61B, SEC61G, SEC62, SELENOK, SELL, SELPLG, SEMA4A, SERINC5, SESN1, SH3YL1, SLAMF1, SLC2A3, SLC61A1, SLIRP, SNRPB2, SNRPD2, SOCS3, SQSTM1, SRGN, STK17B, SYTL1, SYTL3, TBL1X, TESPA1, TMBIM1, TMEM258, TMEM273, TMEM60, TMSB10, TMSB4X, TNFAIP3, TNFAIP8, TNFRSF9, TNFSF10, TRA2A, TRADD, TRAM1, TRAPPC6A, TRAT1, TRIM21, TRMT112, TSC22D3, TSPYL2, TSTD1, TUBA1A, TUBB4B, TXNIP, UBASH3A, UBL7, UGP2, UQCR10, UQCR11, USE1, VIRMA, ZBTB16, ZC3H12A, ZEB2, ZFAND2A, ZFP36L2, ZNF397
Column: 41422_2020_445_MOESM10_ESM.xlsx-Inter_tissue_ILC2-Transcripts
Caption: Supplementary Data S1

Genes (387): ABHD15, ABRACL, ADGRE5, AEBP2, AFAP1L1, AHNAK, AHR, AHSA1, ALDOC, ALPK1, AMPD2, ANAPC11, ANAPC16, ANKRD37, ANXA1, AQP3, AREG, ARL16, ARL4A, ARL6IP5, ARRDC2, ARSA, ATF3, ATF4, ATP5F1E, ATP5IF1, ATP5ME, ATP5MF, ATP5MG, ATP5MJ, ATP5MK, ATP5PF, ATP6V1G1, ATP8B4, B2M, BCL2A1, BEX5, BHLHE40, BIRC3, BLVRA, BST2, BTG1, BTG2, C19orf53, CA2, CAPG, CASD1, CASP3, CAT, CCDC174, CCL20, CCNH, CCR7, CD2, CD22, CD300LF, CD52, CD55, CD74, CD82, CD83, CDK16, CDKN1A, CDKN1B, CEP83, CFL1, CHCHD5, CKS2, CLSTN3, COMMD6, COPE, COPS9, COX17, COX5B, COX6B1, COX6C, COX7A2, COX7B, COX8A, CPNE8, CREM, CSF2, CSNK1D, CSRNP1, CTNNB1, CTSA, CTSD, CTSH, CTSW, CXCL2, CXCL8, CXCR4, CXXC5, DCAF11, DDX3Y, DENND4A, DLL1, DNAJA1, DNAJB1, DNAJB4, DOCK5, DPM3, DRAP1, DUSP2, DUSP22, ECH1, EEF2, EGR1, EGR2, EIF1, EIF5, EIF5A, ELAPOR1, ELL2, ELOB, ELOVL5, ENPP1, EOLA1, EPAS1, EPDR1, EPS8L2, EZR, FAM177A1, FAM53C, FCER1G, FES, FKBP2, FKBP5, FOS, FOSB, FOSL2, FXYD5, FXYD7, GADD45B, GALNT1, GLA, GLUL, GMFG, GNA15, GNL3, GSN, GYG1, H3-3B, H4C3, HIVEP1, HLA-DQA1, HLA-DRA, HLA-DRB1, HMGN3, HNRNPH1, HNRNPL, HSD17B4, HSP90AA1, HSP90AB1, HSPA1A, HSPA1B, HSPA6, HSPA8, HSPD1, HSPH1, ICAM1, ICOS, ID2, IER2, IFI44, IFITM3, IFRD1, IGFBP4, IL1R1, IL23R, IL4I1, IL4R, IPCEF1, IRF4, ITGAE, ITM2C, ITPR1, JAML, JUND, KDM6B, KIT, KLF11, KLRC1, KRT81, KRT86, LACC1, LAMTOR1, LAMTOR4, LAT2, LAYN, LDLRAD3, LDLRAD4, LEKR1, LIF, LMNA, LSM7, LSP1, LST1, LTA, LTA4H, LTB, LTC4S, MACF1, MAFF, MAN2A2, MAP3K8, MATN2, MEF2A, MGAT5, MPRIP, MPZL3, MRPL51, MRPS14, MT-ATP8, MT-CO2, MT-ND3, MXD1, MYADM, MYDGF, NAA38, NASP, NCOA7, NCR2, NDUFA1, NDUFA12, NDUFA2, NDUFA3, NDUFB1, NDUFB2, NDUFB7, NDUFS8, NELL2, NFE2L2, NFKB1, NFKB2, NFKBIA, NFKBID, NFKBIZ, NIBAN1, NINJ1, NOP10, NR4A1, NR4A2, NR4A3, NSMCE1, OCIAD2, OST4, OTUD5, PABPC1, PAM, PAPSS1, PCDH9, PDE4B, PDZD2, PDZK1, PFKFB2, PFKFB3, PFN1, PIM2, PIN1, PLCB4, PLCG2, PLEKHF1, PNP, PNRC1, POLR2E, POLR2F, POLR2L, PPFIBP1, PPIE, PPP1CA, PPP1R15A, PPP1R9A, PPP3CA, PRDX5, PRMT9, PRNP, PRR5, PSEN1, PSMB10, PSMB6, PTGER4, PTGS2, PTP4A1, PTPN22, PYM1, R3HCC1, RASA2, RASD1, RASGEF1B, RBBP8, RBPJ, RCAN1, RETREG1, RGCC, RGS1, RGS10, RGS16, RGS2, RHOC, RNF139, RNF181, ROMO1, RORC, RUNX2, S100A11, SAT1, SCN1B, SDCBP, SEC14L1, SEC62, SEMA4A, SERTAD1, SET, SFPQ, SH2D1B, SIGLEC7, SIPA1L1, SKIL, SLA, SLC1A4, SLC4A10, SLC6A6, SLIRP, SMAD3, SMAP2, SMARCA2, SNX10, SNX9, SPINK2, SPINT2, SPRY1, SRGN, STARD3NL, STAT1, STRBP, SYTL3, TAGAP, TAGLN2, TAMALIN, TASL, TBC1D31, TBCB, THBS1, TIPARP, TLR2, TMEM107, TMEM164, TMEM258, TMEM94, TMIGD2, TMSB4X, TNFAIP3, TNFRSF18, TNFRSF4, TNFSF11, TNFSF13B, TOB1, TP53INP1, TRA2A, TRAPPC1, TSC22D1, TSC22D3, TSLIG1, TSTD1, TTC1, TUBB4B, TXN, TYMP, TYROBP, UBL5, UQCR10, UQCR11, UQCRQ, VIM, VMP1, VWA5A, WDR46, XCL1, YIF1A, YPEL5, ZBTB1, ZC3H12A, ZFP36, ZFP36L1, ZFP36L2, ZNF331
Column: 41422_2020_445_MOESM10_ESM.xlsx-Inter_tissue_ILC3-Transcripts
Caption: Supplementary Data S1

Genes (129): ABCA7, ACADM, ACSF3, ACVR2A, ALDH3A2, ANKRD10, ANKRD13A, ARHGAP9, ARHGEF7, ATOSA, ATP1B3, B3GNT7, BATF2, BRD8, BZW1, CAPN15, CARNS1, CCDC32, CCT8, CD7, CD81, CDC42, CERS4, CHIC2, CHP1, CLIC1, CNOT8, COPB2, COPS3, CREM, CSNK1D, CSPP1, CTDSP1, CTNNB1, CUTC, DDHD2, DDOST, DEDD, DHX30, DMXL1, DNAJC3, DOP1B, EFHC2, ELP2, EP400, ETFA, FCER1G, FOXN3, GPATCH8, GRAMD4, HERPUD1, HIBCH, HOPX, HSH2D, IMMT, INPPL1, ISOC1, ITGAX, JMJD1C, KCMF1, KHDRBS1, KTN1, LARP7, LGALS14, LTA4H, MADD, MAP1LC3B2, MBD5, MED30, METTL21A, NABP1, NASP, NIPSNAP2, NKIRAS2, NPIPB2, NRF1, NUP85, NUP98, NVL, NXT1, PAFAH1B1, PHB1, PIK3C2A, PLCG2, PLD3, PNRC1, POLR1C, POLR1D, POLR2B, POLR3C, PON2, PPP1CB, PRAM1, PSMA1, PTPN2, RASGEF1B, RBM6, RER1, RRBP1, SGSM2, SH2D1B, SLC35E1, SLC39A10, SMIM7, SMYD3, SNX29, SP1, SPECC1, SPRY1, SREK1, STARD9, TANK, TBPL1, THEMIS2, TMEM123, TNFRSF4, TPT1, TRIR, TRRAP, TSPAN18, TUT4, WDR7, XCL1, YWHAH, ZBTB1, ZMYM2, ZNF292, ZNF326, ZNF652
Column: 41422_2020_445_MOESM10_ESM.xlsx-SelectedTranscriptnILC_fc_0_5-Unnamed_0
Caption: Supplementary Data S1

Genes (248): ABCA7, ACADM, ACP1, ACSF3, ACVR2A, ADD3, AGER, ALDH3A2, ANKRD10, ANKRD13A, APOBEC3G, APOL2, ARHGAP15, ARHGAP25, ARHGAP9, ARHGEF7, ARK2C, ATOSA, ATP1B3, B3GNT7, BAG1, BAG6, BATF, BIRC3, BRD8, BTN3A3, BZW1, C12orf75, C1GALT1, C1orf162, CALM2, CAPN15, CARD19, CARNS1, CCDC32, CCDC57, CCT8, CD226, CD300A, CD69, CD7, CD81, CDC25B, CDC42, CDC42SE2, CDKN2D, CERS4, CHIC2, CHP1, CLIC1, CMTM3, CNOT8, COPB2, COPS3, CRBN, CREM, CSNK1D, CSNK2A2, CSPP1, CTDSP1, CTNNB1, CTSW, CUTC, DDHD2, DEDD, DHX30, DMXL1, DNAJB6, DNAJC3, DOCK8, DOP1B, DYRK2, EFHB, EFHC2, ELP2, EMP3, EP400, EPHA4, ETFA, FCER1G, FOSB, FOXN3, FOXP1, GIMAP2, GIMAP4, GIMAP6, GIMAP7, GNG5, GPATCH8, GRAMD4, GRK6, GSE1, HERPUD1, HIBCH, HNRNPH1, HOPX, HSH2D, HSP90AA1, HSPA1B, IFITM1, IFITM2, IFITM3, IL17RA, IL2RA, IL4R, IMMT, INPP4B, INPPL1, INTS6, ISOC1, ITGA6, ITGAM, ITGAX, JMJD1C, JUND, KCMF1, KDM6B, KHDRBS1, KTN1, LARP7, LGALS1, LTA4H, LUC7L2, MADD, MAP1LC3B2, MBD5, MCRS1, MCUB, MED30, METTL21A, METTL23, METTL3, MITD1, MRFAP1L1, MRPS15, MT-ND6, MYO1F, NAALADL1, NABP1, NASP, NCBP2, NCBP3, NHERF1, NIPSNAP2, NKIRAS2, NOP10, NOSIP, NPIPB2, NRF1, NT5C, NUP85, NUP98, NVL, NXT1, PAFAH1B1, PCED1B, PHB1, PIH1D1, PIK3C2A, PLCG2, PLD3, PLP2, PNN, PNRC1, POLR1C, POLR1D, POLR2B, POLR3C, PON2, PPM1M, PPP1CB, PPP1R18, PRAM1, PRR14, PSMA1, PSMC5, PTPN2, RASGEF1B, RASGRP2, RASSF1, RBM6, RER1, RIPOR2, RRBP1, S100A10, S1PR1, S1PR4, SAMSN1, SAR1A, SBDS, SELL, SELPLG, SET, SETD5, SGSM2, SH2D1B, SH3BP2, SIGIRR, SLC35E1, SLC39A10, SMDT1, SMIM7, SMYD3, SNX29, SP1, SP140, SP2, SPECC1, SPRY1, SREK1, SRPK2, SRSF3, STARD9, SYTL2, TANK, TBPL1, TCF7, TCP11L2, TEX264, THEMIS2, TIMP1, TMC8, TMEM123, TNFRSF4, TPT1, TRABD, TRIM22, TRIR, TRRAP, TSNAX, TSPAN18, TSPAN32, TSPYL1, TUT4, TXNIP, UGP2, VIM, WDR7, XBP1, XCL1, YPEL3, YWHAH, ZBTB1, ZMYM2, ZNF292, ZNF326, ZNF652, ZNF706
Column: 41422_2020_445_MOESM10_ESM.xlsx-SelectedTranscriptnILC_fc_0_5-gene; 41422_2020_445_MOESM10_ESM.xlsx-Inter_tissue_nILC-Transcripts
Caption: Supplementary Data S1

Paper: PMC8089104 (part 1 of 3)
